Paper: PMC7277600
Source: Rummagene, which extracts columns of genes from supplementary tables. Genes are given as human symbols even where the study used another organism, and not in the table's order.

Column: ijerph-17-03471.nxml--Scale
Caption: **Table 3**  Results of dimensionality, reliability, and local independence analysesHLACANSPASLAHASSAAA
Genes (5): HAS1, TEAD1, SLA, NUP214, SFTPA1
